Paper: PMC9509351 (part 2 of 3)
Source: Rummagene, which extracts columns of genes from supplementary tables. Genes are given as human symbols even where the study used another organism, and not in the table's order.

Column: 41597_2022_1681_MOESM6_ESM.xlsx-New_analysis_deletion_peak-Unnamed_59
Caption: related genes and highlighted different loci between the old and new analyses (Supplementary Table **6**)  Table S6
Genes (12): CADPS CCDC122 CCDC166 GPR146 HSPB7 LARGE1 LRRC61 PHLDA2 PIPOX PRKAG1 RILPL1 TLCD2

Column: 41597_2022_1681_MOESM6_ESM.xlsx-New_analysis_deletion_peak-Unnamed_60
Caption: related genes and highlighted different loci between the old and new analyses (Supplementary Table **6**)  Table S6
Genes (9): AMZ1 CRLF3 GRAP2 HYAL2 KMT5A PRPH STOML3 TUB UBIAD1

Column: 41597_2022_1681_MOESM6_ESM.xlsx-New_analysis_deletion_peak-Unnamed_61
Caption: related genes and highlighted different loci between the old and new analyses (Supplementary Table **6**)  Table S6
Genes (8): ERICH6B HESX1 NLK PADI1 PICK1 RARG TMUB1 WEE1

Column: 41597_2022_1681_MOESM6_ESM.xlsx-New_analysis_deletion_peak-Unnamed_62
Caption: related genes and highlighted different loci between the old and new analyses (Supplementary Table **6**)  Table S6
Genes (9): BSN CBY2 CELA2B GAL3ST1 KRABD3 RHOT1 SCN8A TMEM184A ZNF143

Column: 41597_2022_1681_MOESM6_ESM.xlsx-New_analysis_deletion_peak-Unnamed_63
Caption: related genes and highlighted different loci between the old and new analyses (Supplementary Table **6**)  Table S6
Genes (8): BRAT1 COPRS GTPBP1 LRRC63 PADI3 RRP9 SMARCD1 ZNF195

Column: 41597_2022_1681_MOESM6_ESM.xlsx-New_analysis_deletion_peak-Unnamed_64
Caption: related genes and highlighted different loci between the old and new analyses (Supplementary Table **6**)  Table S6
Genes (9): AGAP3 APOBEC3B FAM222B FBXO42 MAGI1 SDK1 SLC25A30 SP1 ZNF214

Column: 41597_2022_1681_MOESM6_ESM.xlsx-New_analysis_deletion_peak-Unnamed_65
Caption: related genes and highlighted different loci between the old and new analyses (Supplementary Table **6**)  Table S6
Genes (7): ADAP2 CACNA2D2 DEPDC5 FBLIM1 FOXK1 TARBP2 ZNF215

Column: 41597_2022_1681_MOESM6_ESM.xlsx-New_analysis_deletion_peak-Unnamed_66
Caption: related genes and highlighted different loci between the old and new analyses (Supplementary Table **6**)  Table S6
Genes (9): CASZ1 DCAF1 MMD2 RASSF7 SFI1 SIAH3 TMBIM6 UTP6 ZNF786

Column: 41597_2022_1681_MOESM6_ESM.xlsx-New_analysis_deletion_peak-Unnamed_67
Caption: related genes and highlighted different loci between the old and new analyses (Supplementary Table **6**)  Table S6
Genes (8): ASB10 FREM2 IP6K1 JOSD1 NUFIP2 PPFIBP2 TFCP2 TMEM51

Column: 41597_2022_1681_MOESM6_ESM.xlsx-New_analysis_deletion_peak-Unnamed_68
Caption: related genes and highlighted different loci between the old and new analyses (Supplementary Table **6**)  Table S6
Genes (9): ARHGEF10L DAGLB HMGXB4 IFITM1 KCTD4 PSMD6 RNF32 TAOK1 VDR

Column: 41597_2022_1681_MOESM6_ESM.xlsx-New_analysis_deletion_peak-Unnamed_69
Caption: related genes and highlighted different loci between the old and new analyses (Supplementary Table **6**)  Table S6
Genes (8): CCZ1B NHLRC3 OR6A2 PARP3 PHF12 TOM1 VPS13D WNT1

Column: 41597_2022_1681_MOESM6_ESM.xlsx-New_analysis_deletion_peak-Unnamed_70
Caption: related genes and highlighted different loci between the old and new analyses (Supplementary Table **6**)  Table S6
Genes (9): C17orf75 DCHS1 DNAL4 GIMAP8 NBPF1 RBM6 SERP2 SLC29A4 WNT10B

Column: 41597_2022_1681_MOESM6_ESM.xlsx-New_analysis_deletion_peak-Unnamed_71
Caption: related genes and highlighted different loci between the old and new analyses (Supplementary Table **6**)  Table S6
Genes (9): CRYGN EIF3F MAP3K12 NECAP2 RBM5 RSPH10B SERTM1 SF3A1 TEFM

Column: 41597_2022_1681_MOESM6_ESM.xlsx-New_analysis_deletion_peak-Unnamed_72
Caption: related genes and highlighted different loci between the old and new analyses (Supplementary Table **6**)  Table S6
Genes (7): ATAD5 BRSK2 CACNG2 NME6 RCC2 TUBA1A ZNF425

Column: 41597_2022_1681_MOESM6_ESM.xlsx-New_analysis_deletion_peak-Unnamed_73
Caption: related genes and highlighted different loci between the old and new analyses (Supplementary Table **6**)  Table S6
Genes (7): CTNNBIP1 KMT2D RAB34 TAB1 TRAIP TRIM66 UNCX

Column: 41597_2022_1681_MOESM6_ESM.xlsx-New_analysis_deletion_peak-Unnamed_74
Caption: related genes and highlighted different loci between the old and new analyses (Supplementary Table **6**)  Table S6
Genes (8): AAAS AGTRAP ARIH2 COL28A1 DDX17 NSRP1 TSPAN32 ZNF746

Column: 41597_2022_1681_MOESM6_ESM.xlsx-New_analysis_deletion_peak-Unnamed_75
Caption: related genes and highlighted different loci between the old and new analyses (Supplementary Table **6**)  Table S6
Genes (7): ATP6V0E2 DISP3 NPRL2 RASL10A RNF135 SOAT2 TSSC4

Column: 41597_2022_1681_MOESM6_ESM.xlsx-New_analysis_deletion_peak-Unnamed_76
Caption: related genes and highlighted different loci between the old and new analyses (Supplementary Table **6**)  Table S6
Genes (8): ELFN1 GAS2L1 MIIP NPFF RAB11FIP4 RBM33 TRIM22 USP19

Column: 41597_2022_1681_MOESM6_ESM.xlsx-New_analysis_deletion_peak-Unnamed_77
Caption: related genes and highlighted different loci between the old and new analyses (Supplementary Table **6**)  Table S6
Genes (7): CELA2A CORO6 ENDOU GALNTL5 GRID2IP IFITM3 SLC38A3

Column: 41597_2022_1681_MOESM6_ESM.xlsx-New_analysis_deletion_peak-Unnamed_78
Caption: related genes and highlighted different loci between the old and new analyses (Supplementary Table **6**)  Table S6
Genes (7): CYB561D2 DEAF1 GIMAP7 KRT75 NMNAT1 RFPL3 SSH2

Column: 41597_2022_1681_MOESM6_ESM.xlsx-New_analysis_deletion_peak-Unnamed_79
Caption: related genes and highlighted different loci between the old and new analyses (Supplementary Table **6**)  Table S6
Genes (9): CCDC169 GRIFIN IPO7 PRAMEF1 RFPL2 SCAF11 TMEM115 TP53I13 ZNF467

Column: 41597_2022_1681_MOESM6_ESM.xlsx-New_analysis_deletion_peak-Unnamed_80
Caption: related genes and highlighted different loci between the old and new analyses (Supplementary Table **6**)  Table S6
Genes (6): DDX23 GIMAP1 IFITM2 IFT20 PRAMEF2 RPP14

Column: 41597_2022_1681_MOESM6_ESM.xlsx-New_analysis_deletion_peak-Unnamed_81
Caption: related genes and highlighted different loci between the old and new analyses (Supplementary Table **6**)  Table S6
Genes (7): EFHD2 FAM107A KDELR3 PMS2 SLC4A8 TRIM3 ZNF830

Column: 41597_2022_1681_MOESM6_ESM.xlsx-New_analysis_deletion_peak-Unnamed_82
Caption: related genes and highlighted different loci between the old and new analyses (Supplementary Table **6**)  Table S6
Genes (6): C7orf33 CPLANE2 ESPL1 IFT27 PIGS WDR6

Column: 41597_2022_1681_MOESM6_ESM.xlsx-New_analysis_deletion_peak-Unnamed_84
Caption: related genes and highlighted different loci between the old and new analyses (Supplementary Table **6**)  Table S6
Genes (7): CDC42EP1 CNPY1 LRRC37B NISCH PKP3 SPSB1 TROAP

Column: 41597_2022_1681_MOESM6_ESM.xlsx-New_analysis_deletion_peak-Unnamed_85
Caption: related genes and highlighted different loci between the old and new analyses (Supplementary Table **6**)  Table S6
Genes (6): ABHD15 DMC1 SWAP70 TAS1R2 TREX1 TUBA1B

Column: 41597_2022_1681_MOESM6_ESM.xlsx-New_analysis_deletion_peak-Unnamed_86
Caption: related genes and highlighted different loci between the old and new analyses (Supplementary Table **6**)  Table S6
Genes (8): ACTL8 CHEK2 DENND5A OCM RAPGEF3 TLCD1 TUSC2 ZNF775

Column: 41597_2022_1681_MOESM6_ESM.xlsx-New_analysis_deletion_peak-Unnamed_87
Caption: related genes and highlighted different loci between the old and new analyses (Supplementary Table **6**)  Table S6
Genes (6): MCRS1 MORC2 RFFL RRP8 SLC25A33 TWF2

Column: 41597_2022_1681_MOESM6_ESM.xlsx-New_analysis_deletion_peak-Unnamed_88
Caption: related genes and highlighted different loci between the old and new analyses (Supplementary Table **6**)  Table S6
Genes (7): ATF7 ATG9B DDI2 SIRT3 TMEM132E TNRC6B UMAD1

Column: 41597_2022_1681_MOESM6_ESM.xlsx-New_analysis_deletion_peak-Unnamed_89
Caption: related genes and highlighted different loci between the old and new analyses (Supplementary Table **6**)  Table S6
Genes (7): CCDC169-SOHLH2 GALNT6 LZIC OR52A1 RAD54L2 SPACA3 TTC28

Column: 41597_2022_1681_MOESM6_ESM.xlsx-New_analysis_deletion_peak-Unnamed_90
Caption: related genes and highlighted different loci between the old and new analyses (Supplementary Table **6**)  Table S6
Genes (7): ARFIP2 COPZ1 GCAT RSKR STAB1 WDR86 ZNF316

Column: 41597_2022_1681_MOESM6_ESM.xlsx-New_analysis_deletion_peak-Unnamed_92
Caption: related genes and highlighted different loci between the old and new analyses (Supplementary Table **6**)  Table S6
Genes (6): ANKRD13B DDN DRC11L KIAA2013 NPTXR OR10A3

Column: 41597_2022_1681_MOESM6_ESM.xlsx-New_analysis_deletion_peak-Unnamed_93
Caption: related genes and highlighted different loci between the old and new analyses (Supplementary Table **6**)  Table S6
Genes (7): ABHD14A ANKRD61 CFAP107 PES1 TIMM10B TNS2 VMA12

Column: 41597_2022_1681_MOESM6_ESM.xlsx-New_analysis_deletion_peak-Unnamed_94
Caption: related genes and highlighted different loci between the old and new analyses (Supplementary Table **6**)  Table S6
Genes (6): CBX7 FBXO44 KCNH3 POC1A PROCA1 RBMXL2

Column: 41597_2022_1681_MOESM6_ESM.xlsx-New_analysis_deletion_peak-Unnamed_95
Caption: related genes and highlighted different loci between the old and new analyses (Supplementary Table **6**)  Table S6
Genes (6): CBX5 DHRS13 GIMAP6 NDUFAF3 PGAP2 SLC16A8

Column: 41597_2022_1681_MOESM6_ESM.xlsx-New_analysis_deletion_peak-Unnamed_96
Caption: related genes and highlighted different loci between the old and new analyses (Supplementary Table **6**)  Table S6
Genes (7): ANP32D C11orf21 DNAH1 FHAD1 RHBDL3 SEC14L2 ZNF862

Column: 41597_2022_1681_MOESM6_ESM.xlsx-New_analysis_deletion_peak-Unnamed_97
Caption: related genes and highlighted different loci between the old and new analyses (Supplementary Table **6**)  Table S6
Genes (6): ERC2 LYRM9 RBFOX2 RBP7 SMUG1 TRPM5

Column: 41597_2022_1681_MOESM6_ESM.xlsx-New_analysis_deletion_peak-Unnamed_98
Caption: related genes and highlighted different loci between the old and new analyses (Supplementary Table **6**)  Table S6
Genes (7): ACTR3C APPL1 LRRC38 PRPF40B RBAK-RBAKDN SEZ6L UBQLN3

Column: 41597_2022_1681_MOESM6_ESM.xlsx-New_analysis_deletion_peak-Unnamed_99
Caption: related genes and highlighted different loci between the old and new analyses (Supplementary Table **6**)  Table S6
Genes (5): AADACL3 GNL3 NEK8 RASD2 TMT1A

Column: 41597_2022_1681_MOESM6_ESM.xlsx-New_analysis_deletion_peak-Unnamed_100
Caption: related genes and highlighted different loci between the old and new analyses (Supplementary Table **6**)  Table S6
Genes (6): BET1L IFFO2 LETMD1 LOC728743 PATZ1 SPCS1

Column: 41597_2022_1681_MOESM6_ESM.xlsx-New_analysis_deletion_peak-Unnamed_101
Caption: related genes and highlighted different loci between the old and new analyses (Supplementary Table **6**)  Table S6
Genes (5): CEND1 KLHDC7A RBM15B SH3BP1 ZNF385A

Column: 41597_2022_1681_MOESM6_ESM.xlsx-New_analysis_deletion_peak-Unnamed_102
Caption: related genes and highlighted different loci between the old and new analyses (Supplementary Table **6**)  Table S6
Genes (5): ARHGEF19 CYB5R2 EFCAB5 GMPPB PITPNB

Column: 41597_2022_1681_MOESM6_ESM.xlsx-New_analysis_deletion_peak-Unnamed_103
Caption: related genes and highlighted different loci between the old and new analyses (Supplementary Table **6**)  Table S6
Genes (6): ARHGEF3 CIROZ PISD RND1 TMIGD1 TRIM34

Column: 41597_2022_1681_MOESM6_ESM.xlsx-New_analysis_deletion_peak-Unnamed_104
Caption: related genes and highlighted different loci between the old and new analyses (Supplementary Table **6**)  Table S6
Genes (6): C3orf18 CDHR5 MYO18A OSBP2 RACGAP1 SRARP

Column: 41597_2022_1681_MOESM6_ESM.xlsx-New_analysis_deletion_peak-Unnamed_105
Caption: related genes and highlighted different loci between the old and new analyses (Supplementary Table **6**)  Table S6
Genes (5): MAFF SENP1 SHISA5 TMEM201 TOLLIP

Column: 41597_2022_1681_MOESM6_ESM.xlsx-New_analysis_deletion_peak-Unnamed_106
Caption: related genes and highlighted different loci between the old and new analyses (Supplementary Table **6**)  Table S6
Genes (5): APOL2 DHH TRIM68 ZMYND10 ZNF783

Column: 41597_2022_1681_MOESM6_ESM.xlsx-New_analysis_deletion_peak-Unnamed_111
Caption: related genes and highlighted different loci between the old and new analyses (Supplementary Table **6**)  Table S6
Genes (5): C11orf16 CBY1 IP6K2 LIMA1 PRAMEF5

Column: 41597_2022_1681_MOESM6_ESM.xlsx-New_analysis_deletion_peak-Unnamed_112
Caption: related genes and highlighted different loci between the old and new analyses (Supplementary Table **6**)  Table S6
Genes (5): HDAC7 HNRNPCL1 SFMBT1 SUN2 TMEM9B

Column: 41597_2022_1681_MOESM6_ESM.xlsx-New_analysis_deletion_peak-Unnamed_113
Caption: related genes and highlighted different loci between the old and new analyses (Supplementary Table **6**)  Table S6
Genes (6): FBXO7 GIMAP1-GIMAP5 GPR84 NCKIPSD NRIP3 PRAMEF10

Column: 41597_2022_1681_MOESM6_ESM.xlsx-New_analysis_deletion_peak-Unnamed_114
Caption: related genes and highlighted different loci between the old and new analyses (Supplementary Table **6**)  Table S6
Genes (6): ASCL3 FAM131C PHF7 RHBDD3 SEBOX SLC38A2

Column: 41597_2022_1681_MOESM6_ESM.xlsx-New_analysis_deletion_peak-Unnamed_115
Caption: related genes and highlighted different loci between the old and new analyses (Supplementary Table **6**)  Table S6
Genes (5): CHRNA10 PADI6 PRR13 TLR9 TXN2

Column: 41597_2022_1681_MOESM6_ESM.xlsx-New_analysis_deletion_peak-Unnamed_116
Caption: related genes and highlighted different loci between the old and new analyses (Supplementary Table **6**)  Table S6
Genes (5): DRAXIN KANSL2 P4HTM PNPLA2 TMEM184B

Column: 41597_2022_1681_MOESM6_ESM.xlsx-New_analysis_deletion_peak-Unnamed_117
Caption: related genes and highlighted different loci between the old and new analyses (Supplementary Table **6**)  Table S6
Genes (6): GGA1 IL17RD KCNJ18 PHRF1 SLC38A4 SPATA21

Column: 41597_2022_1681_MOESM6_ESM.xlsx-New_analysis_deletion_peak-Unnamed_119
Caption: related genes and highlighted different loci between the old and new analyses (Supplementary Table **6**)  Table S6
Genes (5): INPP5J LMBR1L PXK SIGIRR TMEM82

Column: 41597_2022_1681_MOESM6_ESM.xlsx-New_analysis_deletion_peak-Unnamed_120
Caption: related genes and highlighted different loci between the old and new analyses (Supplementary Table **6**)  Table S6
Genes (5): CYTH4 FEZF2 PRAMEF12 RIC8A SMAGP

Column: 41597_2022_1681_MOESM6_ESM.xlsx-New_analysis_deletion_peak-Unnamed_121
Caption: related genes and highlighted different loci between the old and new analyses (Supplementary Table **6**)  Table S6
Genes (5): APOBEC3C DALRD3 DIP2B MRPL17 PRAMEF8

Column: 41597_2022_1681_MOESM6_ESM.xlsx-New_analysis_deletion_peak-Unnamed_122
Caption: related genes and highlighted different loci between the old and new analyses (Supplementary Table **6**)  Table S6
Genes (5): CALCOCO1 EPS8L2 PBRM1 PRAMEF18 SGSM3

Column: 41597_2022_1681_MOESM6_ESM.xlsx-New_analysis_deletion_peak-Unnamed_123
Caption: related genes and highlighted different loci between the old and new analyses (Supplementary Table **6**)  Table S6
Genes (5): CARD10 CHDH NCKAP5L PRAMEF17 STK33

Column: 41597_2022_1681_MOESM6_ESM.xlsx-New_analysis_deletion_peak-Unnamed_124
Caption: related genes and highlighted different loci between the old and new analyses (Supplementary Table **6**)  Table S6
Genes (5): CHID1 IL17RB MYG1 PRAMEF4 UQCR10

Column: 41597_2022_1681_MOESM6_ESM.xlsx-New_analysis_deletion_peak-Unnamed_125
Caption: related genes and highlighted different loci between the old and new analyses (Supplementary Table **6**)  Table S6
Genes (5): ATG101 CACNA2D3 OR51G1 PLA2G3 PRAMEF13

Column: 41597_2022_1681_MOESM6_ESM.xlsx-New_analysis_deletion_peak-Unnamed_126
Caption: related genes and highlighted different loci between the old and new analyses (Supplementary Table **6**)  Table S6
Genes (5): DCP1A EIF3L OR51B4 PRAMEF11 SPATS2

Column: 41597_2022_1681_MOESM6_ESM.xlsx-New_analysis_deletion_peak-Unnamed_127
Caption: related genes and highlighted different loci between the old and new analyses (Supplementary Table **6**)  Table S6
Genes (5): GLT8D1 OR51B2 PRAMEF6 RTCB TMEM106C

Column: 41597_2022_1681_MOESM6_ESM.xlsx-New_analysis_deletion_peak-Unnamed_128
Caption: related genes and highlighted different loci between the old and new analyses (Supplementary Table **6**)  Table S6
Genes (5): HNRNPCL2 MTFP1 OR52N1 RPAP3 SEMA3G

Column: 41597_2022_1681_MOESM6_ESM.xlsx-New_analysis_deletion_peak-Unnamed_129
Caption: related genes and highlighted different loci between the old and new analyses (Supplementary Table **6**)  Table S6
Genes (5): ADAMTS9 DNAJC22 MIEF1 RIC3 UQCRHL

Column: 41597_2022_1681_MOESM6_ESM.xlsx-New_analysis_deletion_peak-Unnamed_131
Caption: related genes and highlighted different loci between the old and new analyses (Supplementary Table **6**)  Table S6
Genes (6): ABHD6 CSRNP2 PGGHG PRAMEF25 RAB34 TUG1

Column: 41597_2022_1681_MOESM6_ESM.xlsx-New_analysis_deletion_peak-Unnamed_133
Caption: related genes and highlighted different loci between the old and new analyses (Supplementary Table **6**)  Table S6
Genes (5): CEP15 EIF4ENIF1 OR51E2 PRAMEF26 TUBA1C

Column: 41597_2022_1681_MOESM6_ESM.xlsx-New_analysis_deletion_peak-Unnamed_134
Caption: related genes and highlighted different loci between the old and new analyses (Supplementary Table **6**)  Table S6
Genes (5): PRAMEF33 PTDSS2 SELENOK SPRYD3 TOMM22

Column: 41597_2022_1681_MOESM6_ESM.xlsx-New_analysis_deletion_peak-Unnamed_135
Caption: related genes and highlighted different loci between the old and new analyses (Supplementary Table **6**)  Table S6
Genes (5): MOB2 PDXP PRAMEF19 RNF123 SLC61A1

Column: 41597_2022_1681_MOESM6_ESM.xlsx-New_analysis_deletion_peak-Unnamed_136
Caption: related genes and highlighted different loci between the old and new analyses (Supplementary Table **6**)  Table S6
Genes (5): ASPHD2 CCDC71 COX14 PRAMEF20 SBF2

Column: 41597_2022_1681_MOESM6_ESM.xlsx-New_analysis_deletion_peak-Unnamed_138
Caption: related genes and highlighted different loci between the old and new analyses (Supplementary Table **6**)  Table S6
Genes (5): APOBEC3G FMNL3 HNRNPCL3 SLC26A6 TRIM5

Column: 41597_2022_1681_MOESM6_ESM.xlsx-New_analysis_deletion_peak-Unnamed_139
Caption: related genes and highlighted different loci between the old and new analyses (Supplementary Table **6**)  Table S6
Genes (5): CAMKV CERS5 NOL12 PRAMEF22 SYT8

Column: 41597_2022_1681_MOESM6_ESM.xlsx-New_analysis_deletion_peak-Unnamed_140
Caption: related genes and highlighted different loci between the old and new analyses (Supplementary Table **6**)  Table S6
Genes (5): CAVIN3 CCDC51 KCTD17 PCED1B PRAMEF15

Column: 41597_2022_1681_MOESM6_ESM.xlsx-New_analysis_deletion_peak-Unnamed_143
Caption: related genes and highlighted different loci between the old and new analyses (Supplementary Table **6**)  Table S6
Genes (5): APOL6 ATRIP FAM186A LRRC56 PRAMEF14

Column: 41597_2022_1681_MOESM6_ESM.xlsx-New_analysis_deletion_peak-Unnamed_154
Caption: related genes and highlighted different loci between the old and new analyses (Supplementary Table **6**)  Table S6
Genes (5): CENPS-CORT KRT80 MICALL1 OR52M1 PPM1M

Column: 41597_2022_1681_MOESM6_ESM.xlsx-New_analysis_deletion_peak-Unnamed_161
Caption: related genes and highlighted different loci between the old and new analyses (Supplementary Table **6**)  Table S6
Genes (5): CFAP20DC ELFN2 HNRNPCL4 OR56A4 ZNF740

Column: 41597_2022_1681_MOESM6_ESM.xlsx-Old_analysis_amplification_peak-genes_in_wide_peak
Caption: related genes and highlighted different loci between the old and new analyses (Supplementary Table **6**)  Table S6
Genes (27): AADAC ACP1 ADCYAP1 ATP4B BAG4 CCND1 CCNE1 COL4A1 COL6A1 CSF3 DNAH5 EGFR FBLN2 FGFR2 KCNJ2 KDR MYC NFIB NINJ2 NLGN1 NOTCH2 NOTCH3 PDHX PON1 PTPRF RET TRPS1

Column: 41597_2022_1681_MOESM6_ESM.xlsx-Old_analysis_amplification_peak-Unnamed_3
Caption: related genes and highlighted different loci between the old and new analyses (Supplementary Table **6**)  Table S6
Genes (29): ADAM30 APIP ATP5F1C BRD4 CETN1 COL4A2 COL6A2 COL9A3 DDHD2 E2F3 ENSA ERBB2 F7 KCNJ16 KIT LANCL2 MBNL1 MYB NAALADL2 NR2F2 PON3 PPARG PTPRN2 RAD52 RPS7 SSTR5 ST3GAL3 TRIO URI1

Column: 41597_2022_1681_MOESM6_ESM.xlsx-Old_analysis_amplification_peak-Unnamed_4
Caption: related genes and highlighted different loci between the old and new analyses (Supplementary Table **6**)  Table S6
Genes (25): ARTN CALML3 CEBPB EPHX3 F10 GRB7 HBS1L ID4 IGLL5 IRS2 KDM5A LAMA5 MCL1 MCTP2 NSD3 OTULINL P2RY1 PDGFRA PRMT2 QRSL1 RAF1 SGCE SOX11 TPSAB1 TYMS

Column: 41597_2022_1681_MOESM6_ESM.xlsx-Old_analysis_amplification_peak-Unnamed_5
Caption: related genes and highlighted different loci between the old and new analyses (Supplementary Table **6**)  Table S6
Genes (23): ADAMTSL4 AKR1C4 ALDH8A1 ANKH ARRDC4 CACNA1H CDKAL1 CHIC2 GAS6 KCNG1 KDM4A LSS MYO16 NEUROD2 NTSR1 PEG10 PFN2 PLPP5 RPL32 RTN4IP1 SLC6A12 TPO YES1

Column: 41597_2022_1681_MOESM6_ESM.xlsx-Old_analysis_amplification_peak-Unnamed_6
Caption: related genes and highlighted different loci between the old and new analyses (Supplementary Table **6**)  Table S6
Genes (18): ACTN2 EIPR1 GOLPH3L GSX2 KLF6 LAMP1 MBOAT1 NFATC2 OTULIN PCNT PNMT PPP1R9A RHBDL1 RPS21 SIAH2 SLC6A13 USP14 WNT7A

Column: 41597_2022_1681_MOESM6_ESM.xlsx-Old_analysis_amplification_peak-Unnamed_7
Caption: related genes and highlighted different loci between the old and new analyses (Supplementary Table **6**)  Table S6
Genes (15): ADSS2 AKR1C1 CASD1 CLRN1 GRK1 MSLN OSBPL2 PSMD3 PTPN1 PXDN RNF144B S100B THOC1 WNK1 XPC

Column: 41597_2022_1681_MOESM6_ESM.xlsx-Old_analysis_amplification_peak-Unnamed_8
Caption: related genes and highlighted different loci between the old and new analyses (Supplementary Table **6**)  Table S6
Genes (14): AKR1C2 CCDC77 CHML CLUL1 IQSEC1 MYT1L SLC19A1 SNAI1 SPATS1 STUB1 TCFL5 TFDP1 THRA TSC22D2

Column: 41597_2022_1681_MOESM6_ESM.xlsx-Old_analysis_amplification_peak-Unnamed_9
Caption: related genes and highlighted different loci between the old and new analyses (Supplementary Table **6**)  Table S6
Genes (13): ADRM1 B4GALNT3 CAND2 CUL4A ENOSF1 GATA3 LYST MCM3AP P2RY14 SH3YL1 TCAP TPSD1 UBE2V1

Column: 41597_2022_1681_MOESM6_ESM.xlsx-Old_analysis_amplification_peak-Unnamed_10
Caption: related genes and highlighted different loci between the old and new analyses (Supplementary Table **6**)  Table S6
Genes (12): CHRM3 DPM1 FTCD GDI2 IQSEC3 NR1D1 NUP210 OGFR PROZ RNF13 TPSG1 TRAPPC12

Column: 41597_2022_1681_MOESM6_ESM.xlsx-Old_analysis_amplification_peak-Unnamed_11
Caption: related genes and highlighted different loci between the old and new analyses (Supplementary Table **6**)  Table S6
Genes (12): B4GALT5 CDC16 COLEC12 DIP2A FH IL2RA MED24 MKRN2 SERP1 SLCO4A1 SNTG2 SOX8

Column: 41597_2022_1681_MOESM6_ESM.xlsx-Old_analysis_amplification_peak-Unnamed_12
Caption: related genes and highlighted different loci between the old and new analyses (Supplementary Table **6**)  Table S6
Genes (11): ADI1 GNG13 GNG4 GPR171 IL15RA LSM3 MRGBP PCBP3 RASA3 SPATA2 STARD3

Column: 41597_2022_1681_MOESM6_ESM.xlsx-Old_analysis_amplification_peak-Unnamed_13
Caption: related genes and highlighted different loci between the old and new analyses (Supplementary Table **6**)  Table S6
Genes (11): ALLC ATP11A ATP9A C21orf58 CABLES2 CASC3 HNRNPU ITIH2 RAB40C SELENOT TMEM40

Column: 41597_2022_1681_MOESM6_ESM.xlsx-Old_analysis_amplification_peak-Unnamed_14
Caption: related genes and highlighted different loci between the old and new analyses (Supplementary Table **6**)  Table S6
Genes (10): CHTF18 COLEC11 IKZF3 KCNK1 MCF2L P2RY13 PFKFB3 SLC9A8 TMEM43 YBEY
